Paper: PMC7016747
Gene lists read by software from the paper's tables and supplementary files (Rummagene). Names were converted to human gene symbols, whatever the organism studied; row order is not kept.

Column: genes-11-00105.nxml--Gene
Caption: number of novel missense variants have been detected in the course of this study (**Table 2**)  List of 19 novel missense variants discovered in Target 5000. This table does not include novel structural variants reported below. To the best of our knowledge, mutations listed here have not been previously associated with an IRD. American College of Medical Genetics and Genomics (ACMG) guidelines have been applied to all variants [21], with modifications made in accordance with recommendations by Romanet et al. [23]. (S): reclassified as strong evidence. VUS: Variant of unknown significanceABCA4AHI1AIPL1BBS10BEST1CLRN1CNGA3MYO7APEX7PRPF31PRPH2RDH5USH2A
Genes (13): ABCA4, AHI1, AIPL1, BBS10, BEST1, CLRN1, CNGA3, MYO7A, PEX7, PRPF31, PRPH2, RDH5, USH2A
